Paper: PMC3188532 (part 1 of 2)
Gene lists read by software from the paper's tables and supplementary files (Rummagene). Names were converted to human gene symbols, whatever the organism studied; row order is not kept.

Column: 1471-2164-12-448-S2.XLS-2268LI-Unnamed_1
Caption: The uniquely mapped reads (8,508,418-10,**2**)  Additional file 2Table S1. Gene expression levels and coverage of transcripts identified in each sample  Click here for file
Genes (2343): A1CF A2M ABAT ABCB1 ABCB4 ABCB7 ABCC1 ABCC2 ABCC9 ABCG2 ABCG5 ABCG8 ABHD16A ABHD2 ABHD4 ABLIM1 ACACA ACADL ACADS ACADSB ACBD3 ACE ACE2 ACLY ACO2 ACOT8 ACOX1 ACRBP ACSL1 ACSL3 ACSL4 ACSL5 ACSS2 ACTA2 ACTB ACTC1 ACTR1A ACTR2 ACTR3 ACVR1 ACVR1B ACVR2B ACY1 ACYP1 ADA2 ADAM10 ADAM17 ADAM2 ADAP1 ADD3 ADIPOR1 ADIPOR2 ADM5 ADORA2A ADPRH ADRA2B ADRB1 ADSL ADSS1 ADSS2 AEBP1 AFG2A AFG2B AFP AGA AGER AGK AGL AGPAT1 AGPAT2 AGPAT4 AGPAT5 AHCY AHR AIF1 AIG1 AIMP1 AK5 AKAP10 AKAP13 AKAP3 AKR1A1 AKR1C1 AKR1C8 AKR1E2 AKT1 ALAS1 ALB ALCAM ALDH18A1 ALDH2 ALG2 ALG5 ALOX12 ALPL AMBN AMBP AMDHD1 AMH AMHR2 ANAPC10 ANAPC13 ANAPC16 ANGPT1 ANGPT2 ANGPTL1 ANGPTL2 ANGPTL3 ANGPTL6 ANGPTL7 ANK3 ANKRD22 ANKZF1 ANO6 ANP32B ANP32E ANPEP ANXA1 ANXA13 ANXA2 ANXA4 ANXA7 AOC1 AP3B1 AP3D1 AP3S2 APCS APEH APEX1 APH1A APLP2 APOA1 APOA2 APOA4 APOA5 APOB APOBEC3F APOC2 APOC4 APOE APOL3 APOM APP APPL1 APTX AQP10 AQP7 AQP9 AR ARAF ARF1 ARF4 ARG1 ARG2 ARGLU1 ARHGAP30 ARHGAP8 ARHGEF2 ARID1B ARID4A ARL3 ARL6IP4 ARMC1 ARNT ARPC1A ARPC1B ARPC2 ARPC3 ARPC4 ARPC5 ARPP19 ARRB2 ART4 ASB6 ASF1B ASIP ASNS ASPA ASS1 ATAD1 ATAD2 ATF4 ATF6B ATG12 ATG2A ATG2B ATG4B ATG4C ATG5 ATG7 ATG9A ATG9B ATIC ATM ATOX1 ATP1A1 ATP2A2 ATP2B1 ATP2B4 ATP4A ATP5F1A ATP5F1B ATP5MC2 ATP5ME ATP5MF ATP5PB ATP6V1A ATP6V1C1 ATP6V1D ATP6V1E1 ATP6V1G1 ATP6V1G2 ATP6V1H ATP7A ATP7B ATP8B1 ATP8B4 ATRN ATRX ATXN10 ATXN2 ATXN3 AUH AURKA AXL AZIN1 B2M B3GALNT1 B3GNT5 B4GALT4 B4GALT7 BAALC BAG3 BAG6 BAK1 BAMBI BAX BAZ1A BCAS2 BCCIP BCKDHA BCL10 BCL2L1 BCO1 BDH1 BECN1 BGLAP BGN BHMT BID BIN3 BIRC5 BLM BLNK BLOC1S3 BMAL1 BMP1 BMP2 BMP4 BMP6 BMPR1A BMPR1B BMPR2 BNIP3L BPI BRCA1 BRD2 BRMS1L BSCL2 BTBD9 BTC BTG1 BTG2 BTG3 BTRC BUB3 BZW1 C10orf88 C12orf43 C1QA C1QB C1QTNF1 C1QTNF6 C1QTNF7 C1R C1S C2 C22orf23 C3 C4A C4BPA C5 C5AR1 C6 C7 C8A CA1 CA11 CA2 CA3 CACNA2D1 CACNG1 CALB1 CALCB CALCRL CALM1 CALR CALU CAMK1 CAMK2D CAMK2G CAMKK2 CAPN1 CAPN10 CAPN2 CAPN3 CAPN7 CAPZA2 CAPZB CARM1 CASP10 CASP3 CASP8 CASQ2 CAST CAT CAV1 CBLN3 CBR1 CBY1 CCAR2 CCDC6 CCDC93 CCL2 CCL28 CCL4 CCL8 CCN1 CCN2 CCNB2 CCNC CCND3 CCNG1 CCNH CCPG1 CCR1 CCR10 CCR2 CCR5 CCS CCT2 CCT7 CD101 CD163 CD164 CD180 CD19 CD1D CD207 CD247 CD302 CD34 CD3E CD3G CD40 CD46 CD47 CD55 CD58 CD59 CD69 CD72 CD79A CD80 CD81 CD82 CD8A CDC25B CDC42 CDC42BPB CDC42SE1 CDC45 CDC50A CDCA3 CDH1 CDH11 CDH13 CDH5 CDH7 CDK4 CDK5 CDK5R1 CDK5RAP1 CDK5RAP2 CDK9 CDKN1A CDKN1B CDKN3 CDS1 CDX2 CDYL CEBPA CEBPB CERS6 CES1 CES3 CETN3 CFB CFDP1 CFL2 CFTR CHCHD1 CHD3 CHD7 CHEK2 CHFR CHKB CHMP4C CHORDC1 CHRM2 CHSY1 CHUK CIAO2A CIB1 CIDEA CIDEC CILP CKMT2 CLCN3 CLDN1 CLDN12 CLDN14 CLDN2 CLDN20 CLDN22 CLDN23 CLDN3 CLDN4 CLDN7 CLEC7A CLIC1 CLIC5 CLK1 CLK2 CLK3 CLN3 CLTC CLU CMKLR1 CMKLR2 CNN1 CNN2 CNN3 CNOT7 CNPY3 COASY COL1A1 COL4A2 COL4A3 COL5A1 COL5A2 COL5A3 COL6A1 COL6A2 COL6A3 COL8A1 COMMD4 COMP COMT COMTD1 COPB1 COPB2 COPS2 COPS4 COPS5 COPS6 COPS7A COPZ1 COQ10A COQ3 COQ6 CORO1C COX6A1 COX6B1 COX6C COX7A2 COX7C COXFA4 COXFA4L2 CP CPE CPEB2 CPN1 CPNE1 CPNE3 CPSF6 CPT1A CPT1B CRABP1 CRAT CREB1 CREB3 CREB3L4 CRHR2 CRK CRLS1 CRP CS CSF3 CSN3 CSNK2B CSPG4 CSRP2 CST3 CSTB CSTF1 CTH CTNNB1 CTSB CTSD CTSH CTSK CTSZ CUTA CWF19L2 CXCL10 CXCL12 CXCL16 CXCL2 CXCL9 CXCR2 CXCR6 CYB5A CYBA CYBB CYBRD1 CYCS CYP1A1 CYP1A2 CYP20A1 CYP24A1 CYP26A1 CYP27A1 CYP27B1 CYP2E1 CYP2R1 CYP39A1 CYP4F2 CYP4V2 CYP51A1 CYP7A1 CYP7B1 CYRIB CYSLTR2 CYTH2 CYTH4 DAB1 DAD1 DAP3 DAPL1 DBF4 DBI DBT DCAF8 DCN DCT DCTN6 DDAH1 DDC DDI2 DDO DDOST DDRGK1 DDX20 DDX21 DDX24 DDX39B DDX55 DECR1 DEGS1 DEK DENND10 DENND2D DENND4C DEPTOR DERL1 DESI2 DGAT1 DGAT2 DGCR2 DGKA DHRS4 DHRS7 DHX32 DIABLO DIAPH2 DICER1 DIO1 DIO2 DIO3 DIS3L2 DKC1 DKK3 DLAT DLD DLGAP4 DLST DMBT1 DMD DMP1 DNAJA4 DNAJB11 DNAJC14 DNAJC19 DNAJC3 DNASE1 DNMT1 DNMT3A DNMT3B DNPEP DOCK8 DOK1 DOK2 DOP1A DPF3 DPM1 DPP4 DPPA5 DPYD DPYS DRAM1 DRG1 DSG1 DSPP DST DSTN DTNBP1 DTWD1 DUOX1 DXO DYNC1H1 DYNLL1 DYNLRB1 DYNLT1 EAPP ECD ECE1 ECH1 ECHS1 ECI2 EDC3 EDNRA EDNRB EEF1A1 EFHC1 EFNA1 EFNA4 EFNB2 EGF EGFL8 EGFR EGLN1 EGR1 EGR2 EHHADH EHMT2 EIF2AK2 EIF2B1 EIF2B5 EIF3E EIF4A1 EIF4A2 EIF4A3 EIF4E2 EIF4G1 ELAVL1 ELL3 ELOVL1 ELOVL6 ELP6 EMC3 EMC9 EMP1 ENAM ENG ENHO ENPEP ENPP1 ENPP2 ENTPD4 EPAS1 EPHA3 EPHA4 EPHB3 EPHX1 EPHX2 EPOR EPRS1 ERCC1 ERCC2 ERGIC3 ERH ERLIN1 ERLIN2 ERO1A ERP29 ERP44 ESR1 ESRRA ETFA ETFB ETS1 EXOSC3 EZR F11R F12 F2 F2R F5 F7 F8 F9 FAAH FABP1 FABP3 FABP4 FABP7 FADD FADS1 FADS3 FAM177A1 FAS FASN FASTK FASTKD4 FBN1 FBP1 FBXL4 FBXO21 FBXO32 FBXO40 FBXO7 FBXO9 FBXW2 FBXW4 FCER1G FCGR2B FCGR3B FCGRT FCN2 FCRLA FDFT1 FDPS FDX1 FECH FFAR2 FFAR4 FGF1 FGF21 FGF7 FGFR1 FGFR2 FGFR4 FH FITM1 FITM2 FKBP4 FKBP7 FLAD1 FLNB FLT1 FLT3LG FLVCR1 FLVCR2 FMR1 FN1 FOLH1 FOLR1 FOLR2 FOS FOXN3 FOXO1 FOXO3 FOXO4 FOXP2 FOXP3 FPGT FRRS1 FTCD FTSJ1 FUOM FUT1 FUT2 FUT8 FXYD2 FZD2 FZR1 G3BP1 G6PC1 GABARAP GABARAPL1 GADD45A GADD45G GAL3ST1 GALM GALNS GALNT15 GALNT7 GALP GANAB GAPDH GARNL3 GATA2 GATA4 GATM GBA1 GBF1 GBP1 GBP2 GBP4 GC GCOM1 GDF11 GDF15 GDF9 GDI2 GEM GFAP GFPT1 GFUS GGT1 GGT5 GGTA1 GHITM GHR GHSR GIT2 GJA1 GJD3 GK GLIS2 GLO1 GLRB GLRX GLS GLT8D1 GLTP GLUD1 GLUL GMPR GNA11 GNA14 GNAI1 GNAI3 GNAQ GNAS GNE GNG12 GNMT GNPAT GNRHR GON4L GOT1 GOT2 GPANK1 GPAT4 GPCPD1 GPD1 GPHN GPI GPR39 GPR4 GPRC5B GPSM3 GPX1 GPX3 GPX4 GRB2 GRHPR GRK3 GRK7 GRN GSTA1 GSTA2 GSTO2 GSTT1 GTF2B GUCY1A1 GUCY1B1 GUCY2C GYS1 GYS2 GZMA GZMB GZMK H2AZ1 HACD2 HACD3 HACE1 HACL1 HADHA HAMP HAS3 HAUS1 HBEGF HCAR1 HCRT HCST HDC HDLBP HEBP2 HELLS HERC1 HEXA HEXB HEY1 HIF1A HILPDA HMBOX1 HMBS HMG20A HMGA1 HMGB1 HMGCS2 HMOX1 HNF1A HNF1B HNF4A HNRNPA1 HNRNPF HOGA1 HOPX HP HPCAL1 HPD HPGD HPRT1 HPS1 HPS3 HPS5 HPS6 HPSE HPX HR HRH4 HS2ST1 HSBP1 HSD11B1 HSD17B1 HSD17B12 HSD17B2 HSD17B4 HSD17B7 HSD17B8 HSD3B1 HSDL2 HSP90AA1 HSP90B1 HSPA1A HSPA1L HSPA5 HSPD1 HSPE1 HSPH1 HTR2C HTR7 HTRA3 HTRA4 HUS1 HVCN1 HYAL1 HYAL2 IAPP ID2 ID4 IDH2 IDH3A IDH3B IFI16 IFI30 IFIH1 IFNAR1 IFNAR2 IFNGR1 IFRD1 IFRD2 IGBP1 IGF1 IGF1R IGF2 IGF2R IGFALS IGFBP1 IGFBP2 IGFBP3 IGFBP4 IGFBP6 IGSF8 IKBKB IKBKG IL10 IL12B IL12RB2 IL13 IL13RA1 IL15 IL16 IL18 IL1A IL1B IL23A IL2RG IL4R IL6 IL6R IL6ST IL7 IL7R INHBA INHBB INPP4A INPP5F INPP5K INPPL1 INSIG1 INSIG2 INSR IPO5 IQGAP1 IRAK4 IREB2 IRF1 IRF6 IRF7 IRF8 IRS1 ISG15 ITGA5 ITGAL ITGAM ITGAV ITGB1 ITGB1BP2 ITGB2 ITGB3 ITGB5 ITIH1 ITIH2 ITIH3 ITM2A ITM2B ITM2C ITPK1 ITPR1 IVD IVNS1ABP IYD JAK1 JTB JUP KAT6B KAT7 KCNA5 KCNAB1 KCNB2 KCND3 KCNE1 KCNE3 KCNJ2 KCNJ8 KCNMA1 KCNMB3 KCNN3 KCNN4 KCNQ1 KCNS3 KCTD20 KDM1A KDM2A KDM4A KDM5A KDM5C KDR KHDRBS3 KHNYN KIAA1671 KIF5B KIFC1 KISS1 KIT KLF1 KLF11 KLF13 KLF15 KLF16 KLF2 KLF3 KLF4 KLF5 KLF6 KLF8 KLF9 KLHDC2 KLHDC3 KLKB1 KLRC1 KLRF1 KLRK1 KMO KNG1 KPNA1 KPNA2 KPNA4 KPNA5 KPNA6 KRT18 KRTCAP2 KYAT3 L2HGDH LAG3 LAMB1 LAMP1 LAMP2 LATS2 LBP LCAT LCK LCLAT1 LCORL LCP1 LDHA LDHB LDHC LDLR LDLRAP1 LEAP2 LEF1 LEPR LEPROT LGALS1 LGALS13 LGALS8 LGALS9 LGMN LGR5 LHB LHX2 LIFR LIMK2 LIN52 LIPA LIPC LMNA LMO3 LMO4 LNPEP LPAR2 LPAR3 LPCAT1 LPCAT4 LPIN1 LPIN2 LPIN3 LRP10 LRPAP1 LRRC1 LRRC39 LRRIQ3 LRRK2 LSG1 LTA4H LY6G5B LY75 LY86 LY9 LY96 LYPD1 LYPD4 LYSMD2 LYST LYVE1 LZTFL1 M6PR MACO1 MACROH2A2 MADCAM1 MAGED1 MAGEL2 MAGI3 MAL2 MALT1 MAN1A1 MAN2B2 MANF MAOB MAP1LC3B MAP2K1 MAP3K1 MAP3K4 MAP3K7 MAPDA MAPK12 MAPK13 MAPK14 MAPK8 MAPK9 MAPKAPK3 MAPKAPK5 MAPRE1 MARCHF5 MARCHF6 MARCHF7 MARCHF8 MASP1 MASP2 MAT2B MATN2 MAVS MBL2 MBOAT4 MBP MCEE MCL1 MCM4 MCOLN3 MDFI MDFIC MDH1 MDH2 MDK MDM2 ME1 MEA1 MED20 MED27 MEF2A MEF2B MEF2C MEOX2 MEST MET METTL6 MFAP1 MFGE8 MFSD6 MGAT2 MGMT MGRN1 MGST1 MGST3 MIA2 MICAL3 MICOS13 MIOS MIPEP MITF MKI67 MKNK1 MLH1 MLXIPL MLYCD MMAB MMD MMP14 MMP9 MMS19 MMUT MNAT1 MOB4 MOCS1 MORF4L1 MOSPD1 MOSPD2 MOSPD3 MPC2 MPZL1 MRC1 MRM2 MRPL18 MRPL2 MRPL24 MRPL52 MRPS10 MRPS11 MRPS18A MRPS26 MRPS28 MRPS31 MSH2 MSH5 MSMB MSMO1 MSN MSRB1 MSX1 MT1A MTDH MTERF3 MTHFD1 MTHFR MTOR MTR MTRES1 MTTP MUC12 MUC13 MX1 MX2 MXI1 MYBL2 MYCBP2 MYD88 MYH1 MYH2 MYH6 MYL6 MYL9 MYLK MYO18A MYO1E MYO5A MYO6 MYO7A MYO9B MYOCD MYOT MYRIP N4BP2L1 NABP1 NABP2 NACA NAGA NAGS NAMPT NANS NAT9 NAXE NBN NCALD NCAPH2 NCBP2 NCF1 NCF2 NCK1 NCK2 NCOA1 NCOA2 NCOA3 NCOR1 NCR1 NCR3 NCSTN NDUFA6 NDUFA8 NDUFB8 NDUFB9 NDUFS2 NECTIN1 NEDD9 NEIL1 NEIL3 NELFE NEMF NEU1 NFATC1 NFE2 NFKB1 NFKBIA NFYB NHEJ1 NHERF1 NHERF2 NIP7 NIT1 NKAIN3 NLN NLRC5 NMB NME1 NME2 NME4 NNMT NOC3L NOD1 NOD2 NOP58 NOS2 NOTCH1 NOTCH4 NPC1 NPC2 NPR2 NPY1R NPY2R NQO1 NR0B1 NR1D1 NR1H3 NR1I2 NR2F2 NR3C2 NR4A1 NR4A2 NR5A1 NR6A1 NRAP NRAS NREP NRP1 NSDHL NSMCE4A NTF3 NTRK3 NUBPL NUDCD1 NUDT14 NUDT18 NUP43 OAS1 OAS2 OASL OAT OAZ1 OAZ2 OAZ3 OCLN ODF2 OGFOD2 OGT OLA1 OPALIN OPTN ORM1 ORMDL1 OSGEP OSTF1 OTC OVGP1 OXNAD1 OXSR1 P2RX7 P2RY11 P2RY2 P2RY4 P2RY6 P4HA1 PABPC1 PAFAH1B1 PALM PALM2AKAP2 PALMD PALS1 PAN3 PAQR7 PAQR8 PARK7 PARP6 PBK PC PCBD1 PCBP2 PCCB PCDH11X PCDHGC3 PCIF1 PCK2 PCMT1 PCNA PCOLCE2 PCSK1 PDCD1 PDCD10 PDCD1LG2 PDCD7 PDE3A PDE4A PDE4B PDGFRB PDHA1 PDK1 PDK3 PDK4 PDLIM1 PDSS2 PDX1 PDZK1 PEA15 PEAK1 PEBP4 PECAM1 PECR PEDS1 PEG3 PEMT PES1 PEX3 PFDN6 PFKFB1 PFKM PGAM2 PGD PGK1 PGLYRP1 PGLYRP2 PGM1 PGRMC1 PGRMC2 PHEX PHF1 PHF20 PHF6 PHGDH PHKG2 PHLDA2 PHYH PHYHD1 PICK1 PIGC PIGK PIGR PIGT PIGU PIK3AP1 PIK3C3 PIK3CG PIK3IP1 PIK3R5 PIK3R6 PIP4K2A PIP4P1 PISD PITPNB PITPNC1 PKD2 PKIA PKIG PKM PKMYT1 PLA1A PLA2G7 PLAC9 PLAT PLAU PLCB2 PLEK2 PLEKHA1 PLEKHO1 PLG PLIN1 PLIN2 PLIN3 PLIN5 PLK1 PLK2 PLK3 PLN PLOD2 PLP1 PLPP2 PLPP4 PLSCR1 PLTP PMAIP1 PMEL PMEPA1 PMF1 PMM1 PMVK PNISR PNLIPRP1 PNN PNOC PNPLA2 PNPLA4 POLH POLR1C POLR1E POLR2B POLR3D POLR3GL POLR3H PON1 PON2 PON3 POPDC1 POR POSTN POT1 POU2F1 PPARA PPARD PPARG PPARGC1B PPOX PPP1CB PPP1R12A PPP1R14A PPP1R14B PPP1R3C PPP2R1A PPP2R1B PPP2R2A PPP2R5A PPP3CA PPP3CB PPP6C PPP6R2 PPRC1 PPT2 PRDX4 PRDX6 PRELID3B PREP PRF1 PRKAA1 PRKAA2 PRKACA PRKACB PRKAG1 PRKAR2A PRKCA PRKCB PRKCI PRKCZ PRKG1 PRKN PRLR PRMT2 PRMT5 PRMT6 PRNP PROC PROCR PROS1 PROX1 PRPF19 PRPF3 PRPF39 PRPF40A PRR5 PRRT2 PSAP PSEN2 PSMA4 PSMA6 PSMB10 PSMB3 PSMB4 PSMB6 PSMB8 PSMB9 PSMC1 PSMC5 PSMC6 PSMD1 PSMD14 PSMD4 PSMD5 PSME1 PSME2 PSME3 PSORS1C2 PSRC1 PTBP1 PTBP3 PTCRA PTEN PTGDS PTGER3 PTGES2 PTGFRN PTGIS PTGR1 PTGS1 PTGS2 PTH1R PTMA PTPN1 PTPN11 PTPN2 PTPN3 PTPN6 PTPRA PTPRC PUS1 PXMP4 PYGL PYGO2 PZP QDPR QKI RAB13 RAB14 RAB1B RAB27A RAB28 RAB2A RAB32 RAB34 RAB3A RAB5A RAB5C RABGAP1 RABGGTA RACK1 RAD18 RAD51 RAD51AP1 RAD52 RAD54L RAE1 RAI14 RALY RAMP1 RAMP2 RAMP3 RAN RANBP1 RAP2A RARA RASGEF1B RASSF2 RBFA RBL1 RBM18 RBM19 RBM26 RBM34 RBM39 RBM4B RBMX RBP1 RBP4 RCBTB2 RCN2 RCSD1 RDH10 RDX REEP4 RELA REM1 RENBP REPS1 RERG RFC3 RFTN1 RFTN2 RGL2 RGN RGP1 RGS1 RGS16 RGS4 RGS5 RHBG RHOB RHOF RHOG RHOJ RHOT2 RHOV RIGI RIMS1 RING1 RIT1 RNASE6 RNASEL RND3 RNF10 RNF185 RNF31 RNF4 RNF5 ROCK1 ROCK2 ROMO1 RPGR RPIA RPL11 RPL12 RPL14 RPL22 RPL26L1 RPL27 RPL29 RPL32 RPL35 RPL36AL RPL5 RPLP1 RPN1 RPN2 RPP30 RPS10 RPS12 RPS15 RPS18 RPS20 RPS21 RPS24 RPS26 RPS29 RPS3 RPS3A RPS4X RPS6 RPS6KB1 RPUSD3 RRM2 RSF1 RSRC2 RUNX1T1 RUNX2 RUNX3 RUSC1 RWDD1 RWDD2A RXFP4 RXRA RXRB RXRG S100A11 S100A14 S100A16 S100A8 S100A9 SAMHD1 SAMSN1 SAR1A SAR1B SARAF SARDH SAT2 SAV1 SCAMP1 SCAP SCARB1 SCD SCD5 SCFD1 SCGN SCLY SCP2 SCT SCYL3 SDC2 SDC4 SDCBP SDHA SDHB SDHD SDS SEC14L2 SEC14L3 SEC22B SEC24C SEC61A1 SEC62 SECISBP2L SELE SELENBP1 SELENOF SELENOH SELENOK SELENOM SELENON SELENOO SELENOP SELENOS SELENOT SELL SELP SELPLG SEMA6D SEPHS2 SERPINA1 SERPINA6 SERPINA7 SERPINB1 SERPINB7 SERPINB8 SERPINB9 SERPINC1 SERPINE1 SERPINF1 SERPING1 SERPINH1 SETD5 SETDB1 SF3A1 SF3B1 SF3B4 SFMBT1 SFTPA1 SFTPD SFXN1 SFXN3 SGCA SGCB SGCD SGMS1 SH2D3C SHE SHOC2 SIGLEC1 SIRPA SIRT1 SIRT2 SIRT4 SIRT5 SIRT6 SIRT7 SIT1 SKIC2 SKIC8 SKP2 SLA2 SLAMF6 SLAMF9 SLC10A1 SLC10A7 SLC11A1 SLC11A2 SLC12A4 SLC15A2 SLC16A1 SLC16A7 SLC18A1 SLC19A1 SLC1A1 SLC1A4 SLC23A2 SLC25A1 SLC25A19 SLC25A24 SLC25A25 SLC25A3 SLC25A32 SLC26A11 SLC26A6 SLC27A1 SLC27A2 SLC29A1 SLC2A1 SLC2A10 SLC2A11 SLC2A2 SLC2A4 SLC2A8 SLC30A1 SLC30A2 SLC30A4 SLC30A5 SLC30A6 SLC30A7 SLC30A9 SLC33A2 SLC34A1 SLC35A3 SLC35B3 SLC35C1 SLC35D1 SLC35G1 SLC35H1 SLC38A4 SLC39A1 SLC39A14 SLC39A5 SLC39A7 SLC3A1 SLC3A2 SLC45A2 SLC4A2 SLC5A1 SLC5A10 SLC5A11 SLC5A4 SLC5A9 SLC6A14 SLC6A8 SLC7A1 SLC7A11 SLC7A7 SLC7A9 SLC8A1 SLC9A1 SLC9A2 SLCO1A2 SLIRP SLPI SMAD1 SMAD2 SMAD3 SMAD4 SMAD7 SMAP2 SMARCA1 SMARCA5 SMARCB1 SMN1 SMNDC1 SMOX SMPD4 SMTN SMYD2 SNAI2 SNAPC3 SNCA SNCAIP SNRPA1 SNRPC SNRPF SNU13 SNUPN SNX1 SNX14 SNX16 SNX6 SOCS1 SOCS2 SOCS3 SOCS5 SOCS6 SOD2 SON SORBS1 SORBS2 SORD SORT1 SOX18 SOX9 SPACA1 SPAG1 SPAG5 SPARC SPARCL1 SPAST SPATA17 SPATA20 SPATA22 SPATA24 SPATA2L SPATA4 SPATA7 SPATA9 SPATS2L SPCS1 SPDYA SPEF1 SPEF2 SPIN1 SPOCK2 SPOCK3 SPP1 SPP2 SPTLC2 SQLE SREBF1 SREBF2 SRM SRPK1 SRSF1 SRSF11 SRSF2 SRSF4 SRSF5 SRSF9 SSB SSR1 ST3GAL1 ST3GAL3 ST6GAL1 ST6GALNAC2 ST8SIA4 STAM2 STARD3 STARD4 STAT1 STAT2 STAT3 STAT4 STAT5A STAT5B STAT6 STC1 STEAP1 STEAP4 STIM1 STIMATE STING1 STK16 STK17B STK26 STS SUCLA2 SUCLG1 SUCLG2 SULF2 SULT1A1 SULT1E1 SULT2A1 SULT4A1 SUMO1 SUMO2 SUSD6 SUV39H2 SUZ12 SYK SYNCRIP TAC3 TADA3 TAF11 TAF1B TAF4B TANGO2 TANK TAP1 TAP2 TAS1R3 TBC1D7 TBK1 TBX21 TBXAS1 TCF7L2 TCN2 TCTN1 TDRD10 TDRP TEC TEK TERT TESK1 TEX10 TF TFAM TFB1M TFIP11 TFRC TG TGFA TGFB1 TGFB2 TGFB3 TGFBR3 TGS1 THBD THBS1 THOP1 THRA THY1 TIAL1 TIGD4 TIMM23 TIMP1 TIMP2 TIMP3 TINF2 TJP2 TKT TLN1 TLR1 TLR2 TLR3 TLR5 TLR6 TLR7 TMBIM6 TMCO1 TMED3 TMEFF2 TMEM106C TMEM38B TMEM50B TMEM59 TMOD1 TMOD3 TMSB10 TMSB4X TNC TNF TNFAIP6 TNFRSF11B TNFRSF1A TNFSF10 TNFSF12 TNFSF13B TNIP1 TNNI3 TNP2 TNXB TOB1 TOMM20 TOR1A TOR3A TP53 TPD52 TPI1 TPM1 TPM2 TPM3 TPO TPT1 TRA2A TRA2B TRAF6 TRAM1 TRAPPC9 TRDMT1 TREM1 TRIM21 TRIM38 TRIM63 TRIP13 TRMT10B TRMT6 TRPC1 TRPC4 TRPC4AP TRPC6 TRPM3 TRPM7 TRPV4 TRPV6 TRUB2 TSC1 TSC2 TSPAN6 TSPO TSR2 TTC14 TTC5 TTL TTR TUBA1A TUBA1B TUBA4A TUBB2A TUFT1 TXNIP TXNL4A TXNRD1 TXNRD2 TYK2 TYROBP TYSND1 UBA1 UBE2J1 UBE2L3 UBE2Q1 UBE2V1 UBOX5 UCHL5 UCP2 UCP3 UFC1 UFD1 UGP2 UIMC1 UNC45A UNC5B UPB1 UQCC1 UQCR10 UQCRB UROC1 UROS USF1 USP18 USP30 USP7 USP8 UTS2 VAPB VARS1 VCAM1 VCL VDAC1 VDAC2 VEGFA VIL1 VIPR1 VNN1 VNN2 VPS26B VPS28 VPS33A VPS52 VPS72 VSIG4 VTN VWF WAPL WAS WBP11 WDFY3 WDR45B WDR5 WDTC1 WEE2 WFDC3 WIPI1 WIPI2 WNK1 WNT10B WNT4 WT1 WTAP WWP1 XCL1 XCR1 XIAP XIRP2 XPNPEP1 XPNPEP2 XPO1 XPO7 XRCC6 YIPF3 YIPF5 YWHAB ZAN ZBP1 ZBTB12 ZBTB38 ZC3H14 ZC3HAV1 ZCCHC8 ZFAND2B ZFAND5 ZFAND6 ZFP36 ZFPM2 ZFX ZFYVE19 ZMIZ1 ZNF322 ZNF511 ZNF79 ZNF839 ZPBP ZPBP2 ZRSR2 ZSCAN16

Column: 1471-2164-12-448-S2.XLS-2268LD-Unnamed_1
Caption: The uniquely mapped reads (8,508,418-10,**2**)  Additional file 2Table S1. Gene expression levels and coverage of transcripts identified in each sample  Click here for file
Genes (2201): A2M ABAT ABCB1 ABCB7 ABCC1 ABCC2 ABCC9 ABCG2 ABCG5 ABHD16A ABHD2 ABHD4 ABLIM1 ABRA ACACA ACADL ACADS ACADSB ACBD3 ACE ACE2 ACKR1 ACLY ACO2 ACOX1 ACRBP ACSL1 ACSL3 ACSL4 ACSL5 ACSS2 ACTA2 ACTB ACTC1 ACTR1A ACTR2 ACTR3 ACVR1 ACVR1B ACVR2B ACYP1 ADA2 ADAM10 ADAM17 ADAMTS20 ADAP1 ADAP2 ADD3 ADIG ADIPOQ ADIPOR1 ADIPOR2 ADM5 ADORA2A ADPRH ADRA2B ADRA2C ADRB1 ADSL ADSS1 ADSS2 AEBP1 AFG2A AFG2B AGA AGK AGL AGPAT1 AGPAT4 AGPAT5 AHCY AHR AIG1 AIMP1 AK5 AKAP10 AKAP13 AKAP3 AKR1A1 AKR1C1 AKR1C8 AKR1E2 AKT1 ALAS1 ALCAM ALDH18A1 ALDH2 ALG2 ALG5 ALPL AMDHD1 AMH AMPD1 ANAPC10 ANAPC13 ANAPC16 ANGPT1 ANGPT2 ANGPTL1 ANGPTL2 ANGPTL3 ANGPTL6 ANGPTL7 ANK3 ANKRD22 ANKZF1 ANO6 ANP32B ANP32E ANPEP ANXA1 ANXA13 ANXA7 AP3B1 AP3D1 AP3S2 APEH APEX1 APH1A APLP2 APOA1 APOBEC3F APOD APOE APOM APP APPL1 APTX AQP10 AQP3 AQP7 AR ARAF ARF1 ARF4 ARG2 ARGLU1 ARHGAP30 ARHGEF2 ARID1B ARID4A ARL3 ARL6IP4 ARMC1 ARNT ARPC1A ARPC1B ARPC2 ARPC3 ARPC4 ARPC5 ARPP19 ARRB2 ART3 ART5 ASB6 ASIP ASNS ASPA ASS1 ATAD1 ATAD2 ATF4 ATF6B ATG12 ATG16L1 ATG2A ATG2B ATG4B ATG4C ATG5 ATG7 ATG9A ATIC ATM ATOX1 ATP1A1 ATP1A2 ATP1A3 ATP1B1 ATP1B4 ATP2A2 ATP2B1 ATP2B4 ATP4A ATP5F1A ATP5F1B ATP5IF1 ATP5MC2 ATP5ME ATP5MF ATP5PB ATP6V1A ATP6V1C1 ATP6V1D ATP6V1E1 ATP6V1G1 ATP6V1G2 ATP6V1H ATP7A ATP7B ATP8B1 ATP8B4 ATRN ATRX ATXN10 ATXN2 ATXN3 AUH AURKA AVPR2 AXL AZIN1 B2M B3GALNT1 B3GNT5 B4GALT4 B4GALT7 BAALC BAG3 BAG6 BAK1 BAMBI BAX BCAS2 BCAT2 BCCIP BCKDHA BCL10 BCL2 BCL2L1 BCL2L11 BDH1 BDKRB2 BECN1 BGLAP BGN BHMT BID BIN1 BIN3 BIRC5 BLM BLNK BLOC1S3 BMAL1 BMP1 BMP2 BMP4 BMP6 BMPR1A BMPR1B BMPR2 BNIP3L BRCA1 BRD2 BRMS1L BSCL2 BTBD9 BTC BTG2 BTRC BUB3 BZW1 C10orf88 C12orf43 C1QA C1QB C1QTNF1 C1QTNF3 C1QTNF7 C1S C2 C22orf23 C3 C4A C4BPA C5 C7 CA11 CA2 CA3 CACNA2D1 CACNB4 CACNG1 CALCR CALCRL CALM1 CALR CALU CAMK1 CAMK2D CAMK2G CAMKK2 CAPN1 CAPN2 CAPN3 CAPN7 CAPZA2 CAPZB CARM1 CASP10 CASP3 CASP8 CASQ2 CAST CAT CAV1 CAV3 CBLN3 CBY1 CCAR2 CCDC6 CCDC93 CCL2 CCN1 CCN2 CCNB1 CCNC CCND3 CCNG1 CCNH CCPG1 CCR1 CCR10 CCR2 CCR5 CCS CCT2 CCT7 CD163 CD164 CD1D CD274 CD302 CD34 CD36 CD40 CD47 CD55 CD58 CD59 CD72 CD80 CD82 CD9 CDC25B CDC42 CDC42BPB CDC42SE1 CDC45 CDC50A CDCA3 CDH1 CDH11 CDH13 CDH15 CDH5 CDK20 CDK2AP1 CDK4 CDK5 CDK5R1 CDK5RAP1 CDK5RAP2 CDK9 CDKN1A CDKN1B CDKN3 CDS1 CDYL CEBPA CEBPB CES1 CFDP1 CFL2 CHCHD1 CHCHD3 CHD3 CHD7 CHEK2 CHFR CHKB CHMP4C CHORDC1 CHSY1 CHUK CIAO2A CIB1 CIDEA CIDEC CILP CIT CITED1 CKM CKMT2 CLCN3 CLDN1 CLDN12 CLDN19 CLDN20 CLDN22 CLDN7 CLIC1 CLIC5 CLK1 CLK2 CLK3 CLN3 CLTC CLU CMKLR1 CMKLR2 CNN1 CNN3 CNOT7 CNPY3 COASY COL1A1 COL4A2 COL4A3 COL5A1 COL5A2 COL5A3 COL6A1 COL6A2 COL6A3 COL8A1 COMMD4 COMT COMTD1 COPB1 COPB2 COPS2 COPS5 COPS6 COPS7A COPZ1 COQ10A COQ3 COQ6 CORO1C COX17 COX6A1 COX6B1 COX6C COX7A2 COX7C COXFA4 COXFA4L2 CP CPE CPEB2 CPNE1 CPNE3 CPSF6 CPT1A CPT1B CRABP2 CRAT CREB1 CREB3 CRHR2 CRK CRLS1 CS CSNK2B CSRP2 CSRP3 CST3 CSTB CSTF1 CTHRC1 CTNNB1 CTSB CTSD CTSH CTSK CTSZ CUTA CWF19L2 CXCL10 CXCL12 CXCL16 CXCL2 CYB5A CYBB CYBRD1 CYCS CYP1A2 CYP20A1 CYP24A1 CYP27A1 CYP27B1 CYP2R1 CYP39A1 CYP4V2 CYP51A1 CYP7B1 CYRIB CYSLTR2 CYTH2 CYTH4 DAD1 DAP3 DAPL1 DAZAP2 DBF4 DBI DBT DCAF8 DCN DCTN6 DDAH1 DDI2 DDO DDOST DDR1 DDRGK1 DDX20 DDX21 DDX24 DDX39B DDX55 DECR1 DEGS1 DEK DENND10 DEPTOR DERL1 DES DESI2 DGAT1 DGAT2 DGCR2 DGKA DHRS7 DHX32 DIABLO DIAPH2 DICER1 DIO2 DIO3 DIRAS3 DIS3L2 DKC1 DKK3 DLAT DLD DLGAP4 DLK1 DLST DMBT1 DMD DMP1 DNAH8 DNAJA4 DNAJB11 DNAJC14 DNAJC19 DNAJC3 DNAJC6 DNASE1 DNASE1L1 DNMT1 DNMT3A DNMT3B DNPEP DOCK8 DOK1 DOP1A DPF3 DPM1 DPYD DRAM1 DRG1 DST DSTN DTNBP1 DTWD1 DXO DYNC1H1 DYNLL1 DYNLRB1 DYNLT1 EAPP ECD ECE1 ECH1 ECHS1 ECI2 EDC3 EDN3 EDNRA EDNRB EFHC1 EFNA1 EFNA4 EFNB2 EGF EGFL8 EGFR EGLN1 EGR1 EGR2 EGR3 EHHADH EHMT2 EIF2AK2 EIF2B1 EIF2B5 EIF3E EIF4A1 EIF4A2 EIF4A3 EIF4E2 EIF4G1 ELAVL1 ELL3 ELOVL1 ELP6 EMC3 EMC9 EMP1 ENG ENHO ENO3 ENPEP ENPP1 ENPP2 ENSA ENTPD1 ENTPD4 EPAS1 EPHA3 EPHA4 EPHB3 EPHX1 EPHX2 EPRS1 ERCC1 ERCC2 ERG ERGIC3 ERH ERLIN1 ERLIN2 ERO1A ERP29 ERP44 ESD ESR1 ESRRA ETFA ETFB ETS1 EXOSC3 EZR F11R F2R F5 F8 F9 FAAH FABP3 FABP4 FABP5 FADS1 FADS3 FAM177A1 FAS FASN FASTK FASTKD4 FAT1 FBN1 FBP2 FBXL4 FBXO21 FBXO32 FBXO40 FBXO7 FBXO9 FBXW2 FBXW4 FCER1G FCGR2B FCGRT FCRLA FDFT1 FDPS FDX1 FECH FGF1 FGF21 FGF7 FGFR1 FGFR2 FH FHL3 FITM1 FITM2 FKBP4 FKBP7 FLAD1 FLNB FLT1 FLT3LG FLVCR1 FLVCR2 FMR1 FN1 FOLH1 FOLR2 FOS FOXN3 FOXO1 FOXO3 FOXO4 FOXP2 FPGT FRRS1 FTSJ1 FUOM FUT2 FUT8 FXYD2 FZD2 FZR1 G3BP1 GABARAP GABARAPL1 GADD45A GADD45G GAL3ST1 GALK2 GALM GALNS GALNT15 GALNT7 GANAB GAPDH GATA2 GATM GBA1 GBF1 GBP1 GBP2 GBP4 GC GCOM1 GDF11 GDF15 GDF9 GDI2 GDNF GEM GFPT1 GFUS GGT5 GGTA1 GHITM GHR GIT2 GJA1 GJD3 GK GLIS2 GLO1 GLRX GLS GLT8D1 GLTP GLUD1 GLUL GMPR GNA11 GNAI1 GNAI3 GNAQ GNAS GNE GNG12 GNMT GNPAT GON4L GOT1 GOT2 GPANK1 GPAT4 GPCPD1 GPD1 GPHN GPI GPR4 GPRC5B GPSM3 GPX2 GPX3 GPX4 GRB2 GRHPR GRK3 GRK7 GRN GSTO2 GSTT1 GTF2B GUCY1A1 GUCY1B1 GUCY2C GYS1 GZMA GZMK H2AZ1 HACD2 HACD3 HACE1 HACL1 HADHA HAS1 HAS3 HAUS1 HBEGF HCAR1 HCRT HDLBP HEBP2 HERC1 HEXA HEXB HEY1 HIF1A HIGD2A HILPDA HK2 HMBOX1 HMBS HMG20A HMGA1 HMGB1 HMGB2 HMOX1 HNF1A HNRNPA1 HNRNPF HOGA1 HPCAL1 HPGD HPRT1 HPS1 HPS3 HPS5 HPS6 HPSE HR HRH4 HS2ST1 HSBP1 HSD17B1 HSD17B12 HSD17B4 HSD17B7 HSD17B8 HSDL2 HSP90AA1 HSP90B1 HSPA1A HSPA1L HSPA5 HSPD1 HSPE1 HSPH1 HTRA3 HTRA4 HUS1 HYAL1 HYAL2 ID2 ID4 IDH2 IDH3A IDH3B IFI16 IFIH1 IFNAR1 IFNAR2 IFNGR1 IFRD1 IFRD2 IGBP1 IGF1 IGF1R IGF2 IGF2R IGFALS IGFBP3 IGFBP4 IGFBP6 IGSF8 IKBKB IKBKG IL10 IL12RB1 IL13RA1 IL15 IL16 IL18 IL2RG IL4R IL5 IL6R IL6ST IMPA1 INHBA INHBB INPP4A INPP5F INPP5K INPPL1 INSIG2 INSR IPO5 IQGAP1 IRAK4 IREB2 IRF1 IRF6 IRF7 IRS1 ITGA2 ITGA5 ITGAL ITGAM ITGAV ITGB1 ITGB1BP2 ITGB2 ITGB3 ITGB5 ITGB6 ITGB8 ITIH3 ITM2A ITM2B ITM2C ITPK1 ITPR1 IVD IVNS1ABP JAK1 JTB JUP KAT6B KAT7 KCNA5 KCNA7 KCNAB1 KCNB1 KCNE1 KCNE3 KCNE4 KCNIP1 KCNJ11 KCNJ2 KCNJ3 KCNJ5 KCNJ8 KCNMA1 KCNMB1 KCNN3 KCNS3 KCTD20 KDM1A KDM2A KDM4A KDM5A KDM5C KDM6A KDR KHDRBS3 KHNYN KIAA1671 KIF5B KIFC1 KIT KITLG KLF11 KLF13 KLF15 KLF16 KLF2 KLF3 KLF4 KLF5 KLF6 KLF8 KLF9 KLHDC2 KLHDC3 KMO KPNA1 KPNA2 KPNA4 KPNA5 KPNA6 KRTCAP2 KYAT3 L2HGDH LAG3 LAMB1 LAMP1 LAMP2 LATS2 LCAT LCLAT1 LCORL LCP1 LDHA LDHB LDHC LDLRAP1 LEP LEPR LEPROT LGALS1 LGALS8 LGMN LHB LHCGR LIFR LIMK2 LIN52 LIPA LIPC LIPE LMNA LMO3 LMO4 LNPEP LPAR2 LPCAT1 LPCAT4 LPIN1 LPIN2 LPIN3 LPL LRP10 LRPAP1 LRRC1 LRRC39 LRRIQ3 LRRK2 LSG1 LTA4H LY6G5B LY75 LY9 LY96 LYSMD2 LYST LZTFL1 M6PR MACO1 MACROH2A2 MAGED1 MAGEL2 MAGI3 MAL2 MALT1 MAN1A1 MAN2B2 MANF MAOB MAP1LC3B MAP2K1 MAP3K1 MAP3K4 MAP3K7 MAPDA MAPK12 MAPK13 MAPK14 MAPK8 MAPK9 MAPKAPK3 MAPKAPK5 MAPRE1 MARCHF5 MARCHF6 MARCHF7 MARCHF8 MASP1 MASP2 MAT2B MATN2 MAVS MB MBOAT4 MBP MCEE MCHR1 MCL1 MCM4 MDFI MDFIC MDGA1 MDH1 MDH2 MDK MDM2 ME1 MEA1 MED20 MEF2A MEF2B MEF2C MEOX2 MEST MET METTL6 METTL8 MFAP1 MFGE8 MFSD6 MGAT2 MGLL MGMT MGRN1 MGST3 MIA2 MICAL3 MICOS13 MIOS MIPEP MITF MKI67 MKNK1 MLH1 MLXIPL MLYCD MMAB MMD MMP14 MMP2 MMS19 MMUT MNAT1 MOB4 MOCS1 MORF4L1 MOSPD1 MOSPD2 MOSPD3 MPC2 MPZL1 MRC1 MRM2 MRPL18 MRPL2 MRPL24 MRPL52 MRPS10 MRPS18A MRPS26 MRPS28 MRPS31 MSH2 MSH5 MSMO1 MSN MSRB1 MSTN MSX1 MT1A MTDH MTERF3 MTHFD1 MTHFR MTOR MTR MTRES1 MTTP MUC1 MUC13 MX1 MX2 MXI1 MYBL2 MYBPH MYC MYCBP2 MYD88 MYF6 MYH1 MYH2 MYH4 MYH6 MYH7 MYL1 MYL11 MYL6 MYL6B MYL9 MYLK MYO18A MYO1E MYO5A MYO6 MYO7A MYO9A MYOC MYOCD MYOD1 MYOT MYOZ1 MYRIP N4BP2L1 NABP1 NABP2 NACA NAGA NAMPT NANOG NANS NAT9 NAXE NBN NCALD NCAPH2 NCBP2 NCF2 NCK1 NCK2 NCOA1 NCOA2 NCOA3 NCOR1 NCR1 NCSTN NDUFA6 NDUFA8 NDUFB8 NDUFB9 NDUFC1 NDUFS2 NEDD9 NEGR1 NEIL1 NELFE NEMF NEU1 NFATC1 NFKB1 NFKBIA NFYB NHEJ1 NHERF1 NHERF2 NIP7 NIT1 NKAIN3 NLN NLRC5 NME1 NME2 NME4 NOC3L NOD1 NOG NOP58 NOS2 NOTCH4 NPC1 NPC2 NPR2 NPY1R NQO1 NR1D1 NR2F2 NR3C1 NR3C2 NR4A1 NR4A2 NR6A1 NRAP NRAS NREP NRP1 NSDHL NSMCE4A NTF3 NTRK3 NUBPL NUDCD1 NUDT14 NUDT18 NUP43 OAS2 OAT OAZ1 OAZ2 OAZ3 OCA2 OCLN ODF2 OGFOD2 OGT OLA1 OPALIN OPTN ORMDL1 OSR2 OVGP1 OXCT1 OXNAD1 OXSR1 OXTR P2RX7 P2RY2 P4HA1 PABPC1 PAFAH1B1 PALM PALM2AKAP2 PALMD PALS1 PAN3 PAPPA PAQR7 PAQR8 PARK7 PARP6 PAX3 PAX7 PBK PC PCBD1 PCBP2 PCCB PCDH11X PCDH7 PCIF1 PCK2 PCMT1 PCNA PCOLCE2 PCSK1 PDCD10 PDCD7 PDE3A PDE4A PDE4B PDGFRB PDHA1 PDK1 PDK3 PDK4 PDLIM1 PDLIM3 PDSS2 PDXK PDZK1 PEA15 PEAK1 PEBP4 PECAM1 PECR PEDS1 PEG10 PEG3 PEMT PES1 PEX3 PFDN6 PFKFB1 PFKM PGAM2 PGD PGF PGK1 PGM1 PGRMC1 PGRMC2 PHEX PHF1 PHF20 PHF6 PHGDH PHKG2 PHLDA2 PHYH PHYHD1 PICK1 PIGC PIGK PIGT PIGU PIK3AP1 PIK3C3 PIK3CG PIK3IP1 PIK3R5 PIK3R6 PIP4K2A PIP4P1 PISD PITPNB PITPNC1 PKD2 PKIA PKIG PKM PKMYT1 PLA1A PLA2G7 PLAC9 PLAGL1 PLAT PLAU PLCD4 PLEK2 PLEKHA1 PLEKHO1 PLIN1 PLIN2 PLIN3 PLIN5 PLK1 PLK2 PLK3 PLN PLOD2 PLP1 PLSCR1 PMAIP1 PMEPA1 PMF1 PMM1 PMP2 PMVK PNISR PNMT PNN PNPLA2 PNPLA4 POFUT1 POLH POLR1C POLR1E POLR2B POLR3D POLR3GL POLR3H PON2 PON3 POPDC1 POPDC2 POPDC3 POR POSTN POT1 POU2F1 PPARA PPARD PPARGC1B PPOX PPP1CB PPP1R12A PPP1R14A PPP1R14B PPP1R3C PPP2R1A PPP2R1B PPP2R2A PPP2R2B PPP2R5A PPP3CA PPP3CB PPP6C PPP6R2 PPRC1 PPT2 PRDX4 PRDX6 PRELID3B PREP PRKAA1 PRKAA2 PRKACA PRKACB PRKAG1 PRKAG3 PRKAR2A PRKCA PRKCI PRKCZ PRKG1 PRKN PRMT2 PRMT5 PRMT6 PRNP PROCR PROS1 PROX1 PRPF19 PRPF3 PRPF39 PRPF40A PRR5 PRRT2 PSAP PSEN2 PSMA4 PSMA6 PSMB10 PSMB3 PSMB4 PSMB6 PSMB8 PSMB9 PSMC1 PSMC5 PSMC6 PSMD1 PSMD14 PSMD4 PSMD5 PSME1 PSME2 PSME3 PTBP1 PTBP3 PTCRA PTEN PTGDS PTGER3 PTGES PTGES2 PTGFR PTGFRN PTGIS PTGR1 PTGS1 PTGS2 PTH PTH1R PTK2 PTMA PTPN1 PTPN11 PTPN2 PTPN3 PTPRA PTPRC PUS1 PXMP4 PYGL PYGM PYGO2 QDPR QKI RAB13 RAB14 RAB1B RAB27A RAB28 RAB2A RAB32 RAB34 RAB3A RAB5A RAB5C RABGAP1 RABGGTA RACK1 RAD18 RAD51 RAD51AP1 RAD52 RAD54L RAE1 RAI14 RALY RAMP1 RAMP2 RAN RANBP1 RAP2A RARA RASGEF1B RASSF2 RBFA RBL1 RBM18 RBM19 RBM26 RBM34 RBM38 RBM39 RBM4B RBMX RCBTB2 RCN2 RCSD1 RDX REEP4 RELA REM1 REPS1 RERG RFC3 RFTN1 RFTN2 RGL2 RGN RGP1 RGS16 RGS4 RGS5 RHCG RHO RHOB RHOF RHOG RHOJ RHOT2 RIGI RIMS1 RING1 RIT1 RNASE6 RNASEL RND3 RNF10 RNF185 RNF31 RNF4 RNF5 ROCK1 ROCK2 ROMO1 RPGR RPIA RPL10A RPL12 RPL22 RPL26L1 RPL27 RPL29 RPL30 RPL32 RPL35 RPL36AL RPL5 RPL6 RPL7 RPL8 RPLP1 RPN2 RPP30 RPS10 RPS12 RPS15 RPS16 RPS18 RPS20 RPS21 RPS23 RPS24 RPS26 RPS29 RPS3 RPS3A RPS4X RPS6 RPS6KB1 RPUSD3 RSF1 RSRC2 RUNX1T1 RUSC1 RWDD1 RWDD2A RXRA RXRB RXRG RYR1 RYR2 RYR3 S100A11 S100A12 S100A14 S100A16 S100A6 S100A8 SAG SAMHD1 SAMSN1 SAR1A SAR1B SARAF SAT2 SAV1 SCAMP1 SCAP SCARB1 SCD SCD5 SCFD1 SCLY SCNN1A SCP2 SCYL3 SDC2 SDC4 SDCBP SDHA SDHD SDS SEC14L2 SEC22B SEC24C SEC61A1 SEC62 SECISBP2L SELENBP1 SELENOF SELENOH SELENOK SELENOM SELENON SELENOO SELENOP SELENOS SELENOT SELL SELP SELPLG SEMA6D SEPHS2 SERPINB1 SERPINB7 SERPINB8 SERPINB9 SERPINE1 SERPINF1 SERPING1 SERPINH1 SETD5 SETDB1 SF3A1 SF3B1 SF3B4 SFMBT1 SFRP4 SFXN1 SFXN3 SGCA SGCB SGCD SGCG SGMS1 SH2D3C SHE SHOC2 SIM1 SIRPA SIRT1 SIRT2 SIRT4 SIRT5 SIRT6 SIRT7 SIT1 SKIC2 SKIC8 SKP2 SLA2 SLAMF6 SLC10A1 SLC10A7 SLC11A2 SLC12A4 SLC15A2 SLC16A1 SLC16A3 SLC16A7 SLC18A1 SLC19A1 SLC1A4 SLC22A3 SLC22A4 SLC23A2 SLC25A1 SLC25A19 SLC25A24 SLC25A25 SLC25A3 SLC25A32 SLC26A11 SLC26A3 SLC26A6 SLC27A1 SLC27A2 SLC29A1 SLC2A1 SLC2A11 SLC2A2 SLC2A3 SLC2A4 SLC2A8 SLC30A1 SLC30A2 SLC30A3 SLC30A4 SLC30A5 SLC30A6 SLC30A7 SLC30A9 SLC33A2 SLC35A3 SLC35B3 SLC35C1 SLC35D1 SLC35G1 SLC35H1 SLC38A4 SLC39A1 SLC39A14 SLC39A7 SLC3A1 SLC3A2 SLC45A2 SLC4A2 SLC4A4 SLC5A1 SLC5A10 SLC5A3 SLC5A4 SLC6A8 SLC7A1 SLC7A11 SLC8A1 SLC9A1 SLC9A2 SLC9A3 SLIRP SLN SLPI SMAD1 SMAD2 SMAD3 SMAD4 SMAP2 SMARCA1 SMARCA5 SMARCB1 SMC4 SMN1 SMNDC1 SMOX SMPD4 SMPX SMTN SMYD1 SMYD2 SNAI2 SNAPC3 SNCA SNCAIP SNRPA1 SNRPC SNRPF SNU13 SNUPN SNX1 SNX14 SNX16 SNX6 SOCS1 SOCS2 SOCS3 SOCS5 SOCS6 SOD2 SON SORBS2 SORD SORT1 SOX10 SOX18 SOX9 SPACA1 SPAG1 SPAG5 SPARC SPARCL1 SPAST SPATA18 SPATA20 SPATA24 SPATA2L SPATA4 SPATA6 SPATA7 SPATS2L SPCS1 SPDYA SPEF1 SPEF2 SPIN1 SPOCK2 SPTLC2 SQLE SREBF1 SREBF2 SRM SRPK1 SRPK3 SRSF1 SRSF11 SRSF2 SRSF4 SRSF5 SRSF9 SSB SSR1 ST3GAL1 ST3GAL3 ST3GAL4 ST6GALNAC2 ST8SIA4 STAM2 STAR STAT1 STAT2 STAT3 STAT5A STAT5B STAT6 STC1 STEAP1 STEAP4 STIM1 STIMATE STING1 STK16 STK17B STK26 STMN2 STS SUCLA2 SUCLG1 SUCLG2 SULF2 SULT1A1 SULT4A1 SUMO1 SUMO2 SUSD6 SUV39H2 SUZ12 SYN1 SYNCRIP TAB1 TADA3 TAF11 TAF1B TAF4B TANGO2 TANK TAP1 TAP2 TBC1D7 TBK1 TCF7L2 TCN2 TCTN1 TDRD10 TDRP TEAD4 TEC TEK TESK1 TEX10 TFAM TFB1M TFIP11 TFRC TGFB1 TGFB2 TGFB3 TGFBR3 TGS1 THBD THBS1 THOP1 THRA THY1 TIAL1 TIGD4 TIMM23 TIMP1 TIMP2 TIMP3 TIMP4 TINF2 TJP2 TKT TLDC2 TLN1 TLR1 TLR3 TLR5 TLR6 TLR9 TMCO1 TMED3 TMEFF2 TMEM106C TMEM38B TMEM50B TMEM59 TMOD1 TMOD3 TMSB10 TMSB4X TNC TNFAIP6 TNFRSF11B TNFRSF12A TNFRSF1A TNFRSF1B TNFRSF8 TNFSF10 TNFSF12 TNIK TNIP1 TNNC2 TNNI1 TNNI2 TNNI3 TNNT1 TNXB TOB1 TOMM20 TOR1A TP53 TPD52 TPI1 TPM1 TPM2 TPM3 TPPP TPRKB TPT1 TRA2A TRA2B TRAF6 TRAM1 TRAPPC9 TRARG1 TRDMT1 TREM1 TRIM21 TRIM38 TRIM63 TRIP13 TRMT10B TRMT6 TRPC1 TRPC3 TRPC4 TRPC4AP TRPC6 TRPM3 TRPM7 TRPV4 TRUB2 TSC1 TSC2 TSHR TSPAN6 TSPO TSR2 TTC14 TTC5 TTL TTN TUBA1A TUBA4A TUBB2A TUFT1 TXN TXNIP TXNL4A TXNRD1 TXNRD2 TYK2 TYSND1 TYW3 UBA1 UBC UBE2J1 UBE2L3 UBE2Q1 UBE2V1 UBOX5 UCHL1 UCHL3 UCHL5 UCP2 UCP3 UFC1 UFD1 UGP2 UIMC1 ULBP1 UNC45A UNC45B UNC5B UQCC1 UQCR10 UQCRB UROC1 UROS USF1 USP18 USP30 USP7 USP8 UTS2 VAPB VARS1 VCAM1 VCAN VCL VCP VDAC1 VDAC2 VEGFA VGLL3 VIL1 VIPR1 VLDLR VPS26B VPS28 VPS33A VPS52 VPS72 VSIG4 VWA7 VWF WAPL WBP11 WDR45B WDR5 WDTC1 WEE2 WIPI1 WIPI2 WNK1 WNT4 WT1 WTAP WWP1 XCL1 XIAP XIRP1 XIRP2 XPNPEP1 XPNPEP2 XPO1 XPO7 XRCC6 YIPF3 YIPF5 YWHAB ZBP1 ZBTB12 ZBTB38 ZC3H14 ZC3HAV1 ZCCHC8 ZFAND2B ZFAND5 ZFAND6 ZFP36 ZFPM2 ZFX ZFYVE19 ZMIZ1 ZNF322 ZNF511 ZNF79 ZNF839 ZRSR2 ZSCAN16 ZXDC
